Paper: PMC11786804
Gene lists read by software from the paper's tables and supplementary files (Rummagene). Names were converted to human gene symbols, whatever the organism studied; row order is not kept.

Column: main.nxml-Table_1-Target
Genes (5): AXIN2 HK1 IGF2BP3 UPF1 ZBP1
